Source: Rummagene, which extracts columns of genes from supplementary tables. Genes are given as human symbols even where the study used another organism, and not in the table's order.

Genes (24): BLM C1QA CAT EEF1A1 EEF1E1 EPS8 FLT1 GPX4 HSPA9 IGFBP3 IL7R INSR LRP2 MAPT MYC NFE2L2 PIK3CA POLB PTGS2 RPA1 SOD1 SOD2 TXN YWHAZ
Column: pone.0294282.s001.docx-2-Gene_Symbol
Caption: S1 Table in **S1 File**  (DOCX)  Click here for additional data file

Genes (306): A2M ABL1 ADCY5 AGPAT2 AGTR1 AIFM1 AKT1 APEX1 APOC3 APOE APP APTX AR ARHGAP1 ATF2 ATM ATP5PO ATR BAK1 BAX BCL2 BDNF BLM BMAL1 BMI1 BRCA1 BRCA2 BSCL2 BUB1B BUB3 C1QA CACNA1A CAT CCN2 CCNA2 CDC42 CDK1 CDK7 CDKN1A CDKN2A CDKN2B CEBPA CEBPB CETP CHEK2 CISD2 CLOCK CLU CNR1 COQ7 CREB1 CREBBP CSNK1E CTF1 CTNNB1 DBN1 DDIT3 DGAT1 DLL3 E2F1 EEF1A1 EEF1E1 EEF2 EFEMP1 EGF EGFR EGR1 EIF5A2 ELN EMD EP300 EPOR EPS8 ERBB2 ERCC1 ERCC2 ERCC3 ERCC4 ERCC5 ERCC6 ERCC8 ESR1 FAS FEN1 FGF21 FGF23 FGFR1 FLT1 FOS FOXM1 FOXO1 FOXO3 FOXO4 GCLC GCLM GDF11 GH1 GHR GHRH GHRHR GPX1 GPX4 GRB2 GRN GSK3A GSK3B GSR GSS GSTA4 GSTP1 GTF2H2 H2AX HBP1 HDAC1 HDAC2 HDAC3 HELLS HESX1 HIC1 HIF1A HMGB1 HMGB2 HOXB7 HOXC4 HRAS HSF1 HSP90AA1 HSPA1A HSPA1B HSPA8 HSPA9 HSPD1 HTRA2 HTT IFNB1 IGF1 IGF1R IGF2 IGFBP2 IGFBP3 IKBKB IL2 IL2RG IL6 IL7 IL7R INS INSR IRS1 IRS2 JAK2 JUN JUND KCNA3 KL LEP LEPR LMNA LMNB1 LRP2 MAP3K5 MAPK14 MAPK3 MAPK8 MAPK9 MAPT MAX MDM2 MED1 MIF MLH1 MSRA MT-CO1 MT1E MTOR MXD1 MXI1 MYC NBN NCOR1 NCOR2 NFE2L1 NFE2L2 NFKB1 NFKB2 NFKBIA NGF NGFR NOG NR3C1 NRG1 NUDT1 PAPPA PARP1 PCK1 PCMT1 PCNA PDGFB PDGFRA PDGFRB PDPK1 PEX5 PIK3CA PIK3CB PIK3R1 PIN1 PLAU PLCG2 PMCH PML POLA1 POLB POLD1 POLG PON1 POU1F1 PPARA PPARG PPARGC1A PPM1D PPP1CA PRDX1 PRKCA PRKCD PRKDC PROP1 PSEN1 PTEN PTGS2 PTK2 PTK2B PTPN1 PTPN11 PYCR1 RAD51 RAD52 RAE1 RB1 RECQL4 RELA RET RGN RICTOR RPA1 S100B SDHC SERPINE1 SHC1 SIN3A SIRT1 SIRT3 SIRT6 SIRT7 SLC13A1 SNCG SOCS2 SOD1 SOD2 SP1 SPRTN SQSTM1 SST SSTR3 STAT3 STAT5A STAT5B STK11 STUB1 SUMO1 SUN1 TAF1 TBP TCF3 TERF1 TERF2 TERT TFAP2A TFDP1 TGFB1 TNF TOP1 TOP2A TOP2B TOP3B TP53 TP53BP1 TP63 TP73 TPP2 TRAP1 TRPV1 TXN UBB UBE2I UCHL1 UCP1 UCP2 UCP3 VCP VEGFA WRN XPA XRCC5 XRCC6 YWHAZ ZMPSTE24
Column: pone.0294282.s002.docx-0-Supplementary_Table_S2_There_hundred_and_seven_genes_related_to_aging
Caption: S2 Table in **S2 File**  (DOCX)  Click here for additional data file

Paper: PMC10642816
